Paper: PMC11284952
Source: Rummagene, which extracts columns of genes from supplementary tables. Genes are given as human symbols even where the study used another organism, and not in the table's order.

Column: jitc-12-7-s003.xlsx-Sheet1-Olink_Target_96_Immuno-Oncology
Genes (78): ADA ADGRG1 ANGPT1 ANGPT2 ARG1 CA9 CCL17 CCL19 CCL20 CCL23 CCL3 CCL4 CD244 CD27 CD274 CD28 CD4 CD40 CD40LG CD5 CD70 CD83 CD8A CRTAM CSF1 CX3CL1 CXCL1 CXCL10 CXCL11 CXCL12 CXCL13 CXCL5 CXCL8 CXCL9 DCN EGF FASLG FGF2 GZMA GZMB GZMH HGF HMOX1 ICOSLG IFNG IL10 IL12RB1 IL13 IL15 IL18 IL2 IL33 IL4 IL5 IL6 IL7 KIR3DL1 KLRD1 LAG3 LAMP3 MMP12 MMP7 NCR1 NOS3 PDCD1 PDCD1LG2 PGF PTN TEK TNF TNFRSF12A TNFRSF21 TNFRSF4 TNFRSF9 TNFSF10 TNFSF12 TNFSF14 VEGFA

Column: jitc-12-7-s006.xlsx-Sheet_1-cluster
Genes (6): C2 C3 C4A C5 C6 C7
